Gene lists read by software from the paper's tables and supplementary files (Rummagene). Names were converted to human gene symbols, whatever the organism studied; row order is not kept.

Genes (7): BIRC3, DCTN6, HMBOX1, PDK4, RPLP0, SARAF, TSC22D3
Column: 41598_2023_35549_MOESM1_ESM.docx-16-Gene
Caption: on the resin after washing corresponded to the TEV cleavage product of GR-HaloTag (Fig. **S1**)  Supplementary Information

Paper: PMC10251336
